Paper: PMC8548118
Source: Rummagene, which extracts columns of genes from supplementary tables. Genes are given as human symbols even where the study used another organism, and not in the table's order.

Column: JIR2021-1007126.nxml--TRIMs
Caption: current understanding of TRIMs as E3 ligases that executes its effector functions in ALI (**Table 1**)  Role of TRIMs in acute lung inflammationTRIM8LPS-induced ALITRIM14TRIM21TRIM65TRIM72Influenza virus -induced ALIHemorrhagic shock/contusive ALI
Genes (5): TRIM21 TRIM8 TRIM65 TRIM14 TRIM72
